Paper: PMC12666856
Source: Rummagene, which extracts columns of genes from supplementary tables. Genes are given as human symbols even where the study used another organism, and not in the table's order.

Column: mmc6.xlsx-Dataset_New_Set-Unnamed_3; mmc7.xlsx-gene_interaction_results-2025_3-gene
Genes (5): COL15A1, CYP24A1, MME, NEFM, CSF2RB

Column: mmc6.xlsx-Transcription_factor-Analysis_Transcription_factor
Genes (18): MAF, NFYA, SP1, LHX3, ASCL2, ELK1, ESRRA, ARID3A, ELF1, VSX2, SP4, NFIC, PDX1, TCF3, REST, ZBTB14, CTCF, KLF7
